Paper: PMC11865964
Gene lists read by software from the paper's tables and supplementary files (Rummagene). Names were converted to human gene symbols, whatever the organism studied; row order is not kept.

Column: ao4c11066_si_001.pdf-0-Page
Genes (9): RPS20, RPS16, RPS17, RPS5, RPS19, RPS21, RPS15, RPS13, RPS18
